Paper: PMC12052966
Source: Rummagene, which extracts columns of genes from supplementary tables. Genes are given as human symbols even where the study used another organism, and not in the table's order.

Column: 41598_2025_Article_480.nxml-Table_1-MCC
Genes (10): DLGAP5 CDC25C CDK1 KIF11 CDK2 CCNB1 TOP2A NCAPH AURKA AURKB

Column: 41598_2025_Article_480.nxml-Table_1-NNC
Genes (10): NDC80 CDK2 CDC25C CCNE1 CCNA1 KIF11 AURKB AURKA DLGAP5 PLK4

Column: 41598_2025_Article_480.nxml-Table_1-EPC; 41598_2025_Article_480.nxml-Table_1-Degree
Genes (10): NCAPH CCNB1 EZH2 TOP2A AURKB CDK1 CDC25C NCAPG CDK2 AURKA

Column: 41598_2025_Article_480.nxml-Table_1-Closeness
Genes (10): CCNB1 AURKB TOP2A CDK1 NCAPH AURKA CDK2 KIF11 NCAPG EZH2
